Paper: PMC8390554
Gene lists read by software from the paper's tables and supplementary files (Rummagene). Names were converted to human gene symbols, whatever the organism studied; row order is not kept.

Column: 41467_2021_25474_MOESM9_ESM.xlsx-Supplementary_Data_6-Gene; 41467_2021_25474_MOESM10_ESM.xlsx-Supplementary_Data_7-Gene
Caption: 13% average methylation change; q < 0.05, robust linear regression; Fig. 2a; Supplementary Data **6**  Supplementary Data 6
Genes (480): ABCA2 ABCA3 ABCA5 ABCB9 ABCC10 ACMSD ACP2 ACP3 ACP5 ADA ADAM8 ADRB2 AGA ALDOB AMBRA1 ANKFY1 ANKRD27 ANPEP ANXA11 AP1B1 AP1G1 AP1M1 AP1M2 AP1S1 AP1S3 AP3B1 AP3D1 AP3M2 AP3S2 AP4B1 AP4E1 AP4M1 AP4S1 AP5Z1 APOL1 AQP2 ARF1 ARL8A ARL8B ARNT ARSA ARSB ASAH1 ASS1 ATF4 ATF6 ATG10 ATG101 ATG12 ATG13 ATG14 ATG16L1 ATG2B ATG3 ATG4B ATG4C ATG4D ATG5 ATG7 ATG9A ATIC ATP11A ATP13A2 ATP6V0A2 ATP6V0A4 ATP6V0B ATP6V0C ATP6V0D1 ATP6V0D2 ATP6V1A ATP6V1B1 ATP6V1B2 ATP6V1C1 ATP6V1C2 ATP6V1D ATP6V1F ATP6V1G1 ATP6V1H AZU1 BAG1 BAG3 BAK1 BCL10 BCL2 BCL2L1 BIRC5 BIRC6 BNIP1 BNIP3 BNIP3L BST1 BTD CALCOCO2 CAMKK2 CANX CAPN10 CAPNS1 CASP1 CASP3 CASP8 CAT CCDC62 CCKAR CCR2 CD164 CD46 CD63 CD68 CD74 CDKN1A CDKN1B CFLAR CHIT1 CHMP2B CHMP4B CLCN6 CLCN7 CLN5 CLTA CLTC CLU COA7 COL6A1 CP CPQ CPVL CREG1 CST3 CTBS CTNS CTSA CTSD CTSG CTSH CTSK CTSL CTSO CTSS CTSZ CUBN CX3CL1 CXCR2 CXCR4 DAPK2 DEPDC5 DLC1 DNAJB9 DNAJC13 DNAJC5 DNAJC6 DNASE1 DNASE2 DNASE2B DNM2 DPP4 DRAM1 DRAM2 ECE1 EEF2 EGF EGFR EIF2AK2 EIF4EBP1 EIF4G1 EN1 EN2 ENPEP ENPP1 ENTPD4 EPDR1 ERN1 ERO1A EVA1A FAM47E FAS FGFR3 FKBP1A FKBP1B FOS FOXO1 FOXO3 FUCA1 FUCA2 GAA GABARAP GABARAPL1 GABARAPL2 GALC GALNS GAPDH GC GCH1 GDAP2 GGA1 GGA3 GGH GJA1 GLB1 GLMP GM2A GNA11 GNAI1 GNAI2 GNAI3 GNAS GNB2 GNB4 GNPTAB GNPTG GNS GOPC GOT1 GPLD1 GPNMB GPR137B GRID1 GRID2 HDAC1 HEXA HEXB HGS HGSNAT HIF1A HPS1 HPS4 HPSE HSP90AB1 HSPA5 HSPA8 HSPB8 HYAL2 IDUA IFI30 IFNG IGF2R IKBKB IL24 IRGM ITGA3 ITGA6 ITGB1 ITM2C ITPR1 KCNE1 KCNE2 KIF5B KLHL24 LAMP1 LAMP3 LAMTOR2 LAPTM4B LAPTM5 LDLR LGMN LHCGR LIPA LITAF LMBRD1 LMX1B LNPEP LRBA LRP1 LRP2 LRRK2 M6PR MAN2B1 MANBA MAP1LC3A MAP1LC3B MAP1LC3C MAP2K7 MAPK8IP1 MAPK9 MCCC1 MCOLN1 MCOLN3 MEAK7 MFSD1 MFSD12 MFSD8 MIOS MLST8 MMD MMP3 MMP9 MON1B MPO MTMR14 MTOR MYC NAAA NAF1 NAGA NAGPA NAMPT NAPG NCKAP1 NEDD4 NEU4 NFE2L2 NFKB1 NKX2-3 NLRC4 NPC1 NPC2 NPPA NRG1 NRG2 NRG3 NUCKS1 OSTM1 P2RX4 P4HB PARP1 PCSK9 PCYOX1 PEBP4 PELP1 PEX14 PEX3 PGAP6 PI4K2A PIK3C3 PIK3R4 PINK1 PIP4P1 PIP4P2 PLA2G15 PLBD1 PLBD2 PLD1 PLEKHF1 PLOD1 PNPLA7 PON2 PPA2 PPT1 PRDX6 PRF1 PRKAB1 PRKAR1A PRKCD PRKCQ PRKN PSAP PSEN1 PSEN2 PTEN PTGDS PTK6 RAB11A RAB14 RAB1A RAB27A RAB2A RAB33B RAB5A RACK1 RAF1 RAMP3 RB1 RB1CC1 RDH14 RGS19 RILP RIT2 RMC1 RNASE1 RNASE2 RNASET2 RNF13 RNF152 RPTOR RRAGC RRAGD RUBCN SAR1A SCARB1 SCARB2 SCPEP1 SERINC2 SERPINA1 SESN2 SFTPB SGSH SH3GL2 SH3GLB1 SIAE SIDT2 SIPA1L2 SIRT1 SLC11A1 SLC11A2 SLC12A4 SLC15A4 SLC17A5 SLC29A3 SLC2A13 SLC2A8 SLC30A2 SLC35F6 SLC36A1 SLC37A3 SLC44A2 SLC48A1 SMPD1 SMPDL3A SNCA SNX16 SORT1 SPG11 SPHK1 SRGN ST13 STARD3NL STK11 STK39 STX7 STXBP2 SUMF1 SUPT20H TBK1 TET2 TET3 TFEB TIAL1 TLR3 TLR9 TM9SF1 TMBIM1 TMEM192 TMEM63A TMEM74 TMEM9 TMEM92 TMPRSS9 TNFSF10 TOM1L1 TP53 TP53INP2 TP63 TP73 TPCN1 TPP1 TRIM23 TRIP10 TSC2 TSPAN1 TSPAN8 TXNDC5 UBA52 UBOX5 UCHL1 ULK1 UNC13D USP10 USP4 USP5 USP6 VAMP3 VAMP4 VASN VEGFA VPS11 VPS16 VPS33A VPS33B VPS35 VPS41 VPS4B WDFY3 WDR11 WDR41 WDR45B WDR48 WIPI1 ZFYVE1 ZFYVE26 ZNF597 ZNRF1

Column: 41467_2021_25474_MOESM4_ESM.xlsx-Supplementary_Data_1-Gene
Caption: affected ALP gene with 7% average methylation change; q < 0.05, robust linear regression; **1**  Supplementary Data 1
Genes (487): ABCA2 ABCA3 ABCA5 ABCB9 ABCC10 ACMSD ACP2 ACP3 ACP5 ADA ADAM8 ADRB2 AGA ALDOB AMBRA1 ANKFY1 ANKRD27 ANPEP ANXA11 AP1B1 AP1G1 AP1M1 AP1M2 AP1S1 AP1S3 AP3B1 AP3D1 AP3M2 AP3S2 AP4B1 AP4E1 AP4M1 AP4S1 AP5Z1 APOL1 AQP2 ARF1 ARL8A ARL8B ARNT ARSA ARSB ASAH1 ASS1 ATF4 ATF6 ATG10 ATG101 ATG12 ATG13 ATG14 ATG16L1 ATG2B ATG3 ATG4B ATG4C ATG4D ATG5 ATG7 ATG9A ATIC ATP11A ATP13A2 ATP6V0A2 ATP6V0A4 ATP6V0B ATP6V0C ATP6V0D1 ATP6V0D2 ATP6V1A ATP6V1B1 ATP6V1B2 ATP6V1C1 ATP6V1C2 ATP6V1D ATP6V1F ATP6V1G1 ATP6V1H AZU1 BAG1 BAG3 BAK1 BCL10 BCL2 BCL2L1 BIRC5 BIRC6 BNIP1 BNIP3 BNIP3L BST1 BTD CALCOCO2 CAMKK2 CANX CAPN10 CAPNS1 CASP1 CASP3 CASP4 CASP8 CAT CCDC62 CCKAR CCR2 CD164 CD46 CD63 CD68 CD74 CDKN1A CDKN1B CFLAR CHIT1 CHMP2B CHMP4B CLCN6 CLCN7 CLN5 CLTA CLTC CLU COA7 COL6A1 CP CPQ CPVL CREG1 CST3 CTBS CTNS CTSA CTSD CTSG CTSH CTSK CTSL CTSO CTSS CTSZ CUBN CX3CL1 CXCR2 CXCR4 DAPK2 DEPDC5 DIRAS3 DLC1 DNAJB9 DNAJC13 DNAJC5 DNAJC6 DNASE1 DNASE2 DNASE2B DNM2 DPP4 DRAM1 DRAM2 ECE1 EDEM1 EEF2 EGF EGFR EIF2AK2 EIF4EBP1 EIF4G1 EN1 EN2 ENPEP ENPP1 ENTPD4 EPDR1 ERN1 ERO1A EVA1A FAM47E FAM50B FAS FGFR3 FKBP1A FKBP1B FOS FOXO1 FOXO3 FUCA1 FUCA2 GAA GABARAP GABARAPL1 GABARAPL2 GALC GALNS GAPDH GC GCH1 GDAP2 GGA1 GGA3 GGH GJA1 GLB1 GLMP GM2A GNA11 GNAI1 GNAI2 GNAI3 GNAS GNB2 GNB4 GNPTAB GNPTG GNS GOPC GOT1 GPLD1 GPNMB GPR137B GRID1 GRID2 HDAC1 HEXA HEXB HGS HGSNAT HIF1A HPS1 HPS4 HPSE HSP90AB1 HSPA5 HSPA8 HSPB8 HYAL2 IDUA IFI30 IFNG IGF2R IKBKB IL24 INPP5F IRGM ITGA3 ITGA6 ITGB1 ITM2C ITPR1 KCNE1 KCNE2 KIF5B KLHL24 LAMP1 LAMP3 LAMTOR2 LAPTM4B LAPTM5 LDLR LGMN LHCGR LIPA LITAF LMBRD1 LMX1B LNPEP LRBA LRP1 LRP2 LRRK2 M6PR MAN2B1 MANBA MAP1LC3A MAP1LC3B MAP1LC3C MAP2K7 MAPK8IP1 MAPK9 MCCC1 MCOLN1 MCOLN3 MEAK7 MFSD1 MFSD12 MFSD8 MIOS MLST8 MMD MMP3 MMP9 MON1B MPO MTMR14 MTOR MYC NAAA NAF1 NAGA NAGPA NAMPT NAPG NCKAP1 NEDD4 NEU4 NFE2L2 NFKB1 NKX2-3 NLRC4 NPC1 NPC2 NPPA NRG1 NRG2 NRG3 NUCKS1 OSTM1 P2RX4 P4HB PARP1 PCSK9 PCYOX1 PEBP4 PEG3 PELP1 PEX14 PEX3 PGAP6 PI4K2A PIK3C3 PIK3R4 PINK1 PIP4P1 PIP4P2 PLA2G15 PLAGL1 PLBD1 PLBD2 PLD1 PLEKHF1 PLOD1 PNPLA7 PON2 PPA2 PPT1 PRDX6 PRF1 PRKAB1 PRKAR1A PRKCD PRKCQ PRKN PSAP PSEN1 PSEN2 PTEN PTGDS PTK6 RAB11A RAB14 RAB1A RAB27A RAB2A RAB33B RAB5A RACK1 RAF1 RAMP3 RB1 RB1CC1 RDH14 RGS19 RILP RIT2 RMC1 RNASE1 RNASE2 RNASET2 RNF13 RNF152 RPTOR RRAGC RRAGD RUBCN SAR1A SCARB1 SCARB2 SCPEP1 SERINC2 SERPINA1 SESN2 SFTPB SGSH SH3GL2 SH3GLB1 SIAE SIDT2 SIPA1L2 SIRT1 SLC11A1 SLC11A2 SLC12A4 SLC15A4 SLC17A5 SLC29A3 SLC2A13 SLC2A8 SLC30A2 SLC35F6 SLC36A1 SLC37A3 SLC44A2 SLC48A1 SMPD1 SMPDL3A SNCA SNX16 SORT1 SPG11 SPHK1 SRGN ST13 STARD3NL STK11 STK39 STX7 STXBP2 SUMF1 SUPT20H TBK1 TET2 TET3 TFEB TIAL1 TLR3 TLR9 TM9SF1 TMBIM1 TMEM192 TMEM63A TMEM74 TMEM9 TMEM92 TMPRSS9 TNFSF10 TOM1L1 TP53 TP53INP2 TP63 TP73 TPCN1 TPP1 TRIM23 TRIP10 TSC2 TSPAN1 TSPAN8 TXNDC5 UBA52 UBOX5 UCHL1 ULK1 UNC13D USP10 USP4 USP5 USP6 VAMP3 VAMP4 VASN VEGFA VPS11 VPS16 VPS33A VPS33B VPS35 VPS41 VPS4B WDFY3 WDR11 WDR41 WDR45B WDR48 WIPI1 ZFYVE1 ZFYVE26 ZNF597 ZNRF1
